Paper: PMC5535975
Gene lists read by software from the paper's tables and supplementary files (Rummagene). Names were converted to human gene symbols, whatever the organism studied; row order is not kept.

Column: ijms-18-01485.nxml--The_Targets_Based_on_the_Mechanism_of_AD
Caption: the inflammation-related itch in AD, many monoclonal biologics are being or have been developed (**Table 1**)  Potential targeted biologics against inflammatory pruritus in atopic dermatitis (AD)Th2 AxisIL-4RaIL-13IL-31IL-31RATh17 axisIL-17IL12/23IL-22EpidermisTSLPTSLPR
Genes (7): CRLF2, IL13, IL17A, IL22, IL31, IL31RA, TSLP
